Paper: PMC4726092 (part 2 of 13)
Gene lists read by software from the paper's tables and supplementary files (Rummagene). Names were converted to human gene symbols, whatever the organism studied; row order is not kept.

Column: srep19429-s4.xls-tchol-go-Unnamed_27
Caption: Supplementary dataset 3
Genes (189): CACNG7, PLPP2, NDEL1, CYTH3, KLC1, SORL1, SAA1, SERPINF1, TNF, CACNA2D3, MYO1E, VLDLR, AAK1, CAMK2B, FOSL1, VTN, TGFB1, DLG4, N4BP2, DLG1, GALR1, NGEF, CXCL13, PCLO, YWHAH, LIPG, REST, ADRA1A, PALM, NOTCH2, GATA4, ARHGEF28, CAPN2, FXN, NCOA2, GRIN2D, CLSTN2, INO80, KCNJ1, ATP8B1, EPHA4, CD302, TECTB, CLEC7A, BMP6, OPRM1, NCS1, LAMTOR1, DRD1, SCN10A, MYH2, HDAC3, PTGS2, ABHD5, ATP9B, MMP16, PODXL, ICA1, ADRB3, MYL9, KCNT1, PRAM1, BCHE, KCNK3, BICD1, ITPR1, LHX6, GHSR, ZFYVE1, PAFAH1B1, QRFP, FIBCD1, P2RX4, SOAT1, MYLK, BIN1, GRIA2, KCNMB2, ANKH, CDH23, LAMA5, XPNPEP1, CADM1, LHCGR, RAB11FIP1, NETO1, FOXK1, AFG3L2, PRKCQ, COL5A1, RGS6, VIL1, PLSCR1, NUDT7, SRD5A1, ARAP3, SLC1A3, CPA2, VEGFA, CRB1, HLA-DRB1, GRIN2A, MYO16, TRAPPC4, RPH3A, KCNH1, SCARB1, RER1, MSR1, CLN8, TMOD1, CAPN3, ABCA4, TFAP2A, LTBP4, NUMB, MICAL3, GPR55, ADCY8, GNAI3, STAB2, KCNK9, SHH, CDH1, CAV3, APOC1, COL1A1, CMPK1, TCF21, NPC1, CCR7, SORBS2, CACNG8, CATSPER4, MGLL, DGAT2, RHOG, CNTN2, EVI5L, TTC8, CABP1, ARHGEF33, ITPR3, GOLGA5, COL8A1, SPDL1, UNC13C, CALCR, KCNH6, BNIP3, ARPP19, CACNG5, KCNC2, KCNN3, DNER, PRKCG, ROS1, TIAM1, CD5, RIMS1, WFDC10A, SLC4A5, CLU, PTPRF, SPTBN5, ADAM15, GRIA1, MAGI2, ADCYAP1R1, LRP6, WNT3A, ZDHHC21, XBP1, CXADR, JAG1, ZNF207, RELN, SCNN1A, KIAA0319, JUN, SERPINH1, ARHGEF7, TAC1, NTN1, DGAT1, TNR, ESPL1, CALD1, RHOH

Column: srep19429-s4.xls-tchol-go-Unnamed_28
Caption: Supplementary dataset 3
Genes (185): P2RX7, ADAMTS16, WNT4, NPHS1, KCNJ1, NDUFS3, DAAM1, STAR, SOS1, ABCG5, CARTPT, SCN10A, FMNL2, COL1A2, TTN, PNPLA2, ATN1, SCARB1, ECEL1, PRAM1, GRIK1, NAPB, SYNDIG1, MYH6, UCN3, LRP6, EPHB2, VAPB, SLC4A1, GRIN2C, MAPKAPK5, ADNP, CCR3, ADCYAP1R1, MAPK8IP2, FKBP1A, EPHA6, APOL1, VCL, CACNB1, UBE4B, ARHGEF7, BCL11A, FUT2, CHRNB2, MAP2K5, CPA4, RELN, DLG1, PROM1, GRIA4, CMPK1, FXYD5, STAB2, DISP3, SLC1A3, PTPRM, DICER1, ESPL1, SGK1, DRD1, FER, LRP8, DNAH7, PICALM, TNF, PEX5, MYL1, APOE, SERPINA6, PSEN2, KCNJ13, REG3A, LIPA, CLU, ANG, PLA2G1B, MYH15, PLA2G10, KCNE1, CAMK2B, KLHL1, ADRB1, CABP1, LCAT, CCDC88A, TMOD2, NIPBL, PLA2G7, NPPC, KCNIP1, GRID2, PTEN, WNT11, LOXL2, PCCA, DMXL2, ITSN1, ADCY9, MS4A2, ADAM23, SELP, TACC1, LAMA2, RASGRP4, NTRK1, ACTN1, EPHB3, NTAN1, CNTN2, GSR, WDFY3, CACNA2D1, PDE1C, ADAMTS8, YWHAH, TRPM3, SLC1A2, ATXN1, CEL, SNTA1, SSTR5, TULP1, ECE1, SVIL, ATP2B2, VAV1, GHRL, GRIN2D, CD207, LANCL2, CD36, TGFB3, CYP27A1, MBOAT4, MAPK1, ITGB1, GREM1, SERPINF1, MYO1E, ARHGEF3, CAV3, TNXB, NLGN1, CATSPERG, DCC, LTBP2, ITGA8, HIF1A, CPA2, LAMB3, ENOPH1, ABCA5, KCNB2, GGA2, EPHA7, MEF2C, PPP1R9A, CDC16, GRIN2B, DOCK2, CLDN9, ARHGAP1, ANO3, NETO1, KCNA1, YWHAE, MPP3, MYL4, PITPNM3, RHOC, FTCDNL1, COL13A1, GRIK5, SPTBN1, SLMAP, NECTIN2, MYH9, CDK5R1, SIRT1, PPP3CA, APP, SERPINE1, GRIA1, NKX6-2

Column: srep19429-s4.xls-tchol-go-Unnamed_29
Caption: Supplementary dataset 3
Genes (179): ARPC1A, LTBP3, NEK2, CRADD, KCNQ3, ITGAV, SHANK2, CADM3, APP, CASR, WWTR1, GRM2, PEX3, PDLIM5, NAV2, CD40, ST8SIA6, PSEN2, KCNK6, DVL1, FOLR1, ANK1, PPT1, PLEKHG7, MAP2K1, NPC1, CALCR, RNF10, SYNPO, SPINK13, SYDE2, DPYD, ITSN1, TG, ABRA, PLA2G10, CACNG7, ABCG4, LGR4, CLIC4, PEX13, SCRIB, SYNJ1, NME9, SYT1, GRID2, GRK4, INHBA, GLUD1, ITPR3, ABCG5, FER, PLA2G4E, MYO7A, APOC1, SELP, GLP1R, NOTCH2, LGALS7, ATXN1, CACNB2, TRPC4, LRRK2, SYTL3, HES5, KCNIP1, COL13A1, GHR, ADCY8, CACNA2D1, STAR, SCYL2, NIPBL, NETO1, SLC1A3, AP3B1, ARHGEF38, CPXM1, LTBP4, ERBIN, MPP3, ERC1, JAM3, PRKAR2A, GRIN2A, NPHS1, PTPRO, SLC36A2, DNAAF4, ATP2A3, SRD5A1, TNR, GAA, GRIK2, PLEKHA2, KNCN, HMCN1, NR4A3, PTEN, MATN3, ITPR1, PLSCR2, SORBS1, CDH5, GPM6A, RPS6KA1, LDLR, PSEN1, CYTH3, APOC2, ANGPT1, EGFR, ATP2A1, BTG1, CDK5R1, KCNN1, PLXNB2, FGFR3, MAP6D1, GNAZ, CUBN, LPL, PLEKHG1, MMP13, KCNH1, NGF, ASPH, LAMB2, SCARB1, TULP1, KCND3, SLC24A2, FBN2, CNDP2, ARHGAP15, EFNA1, TGFB1, TNF, PJA2, OPRM1, HAP1, LIPE, SRCIN1, MYBPC3, DCBLD2, DAAM2, CACNA1C, SMAD1, APOM, MSC, COL25A1, KCNJ6, PLK1, NDN, CRHBP, REST, FOXC2, HTR3B, PLEKHA4, KCNJ15, NCAM1, GOLGA5, DNAH12, PKD1L2, MYH9, CPA4, CHRNA3, DRD2, PLCB4, RAPGEF4, ACTN2, AXIN2, SRGAP1, YWHAH, GRIA2, RANGRF, LRP6, MYO9A, PITPNB

Column: srep19429-s4.xls-tchol-go-Unnamed_30
Caption: Supplementary dataset 3
Genes (176): SMARCA2, CLN8, CX3CR1, MAB21L2, NME9, SLC24A2, ACOT7, CAMK4, CACNG7, NAV2, NOS2, MMP19, RAPGEF4, ERBIN, VLDLR, MS4A2, ARHGAP1, DISC1, LRRK2, SRGAP1, CACNA1E, COL20A1, DRD1, CNTN2, NETO1, RTN4, IQGAP2, SFRP2, ENTPD1, PICALM, AHI1, KIF25, SERPIND1, OSR1, ATP2B2, TLR6, NEK2, CLIC4, VIL1, KCNJ1, CFTR, KCNMB3, KCND3, MYO1E, KCNK6, AKAP1, NPHS1, GRIN2A, PDE1C, PLSCR3, RAMP2, DLG1, APOL1, JUN, CCR7, ACTR3, PLA2G2A, DNM3, CORO1C, PDGFRA, LANCL2, CNTNAP1, BRSK2, RSPO2, ITGA8, ADCY6, CACNA2D3, GRID2, ACVR1, PCDH8, CACFD1, NME5, FAT4, MYH9, STMN4, DYNLL2, ATXN2, TMOD2, MTHFD2, ATP8A1, SOS1, SCARB1, KCNC2, CHRNB2, GRIN3B, LDB3, HMOX1, KCNJ6, COL4A2, POU3F2, FBN1, SLC43A1, ST6GAL1, ACACA, NPC1L1, CAV3, PIEZO1, ITGA2, CACNA1B, DLGAP2, KCNJ5, ADCYAP1R1, RCAN1, DNAJB2, GRM3, POU4F3, SCARF1, FGFR3, CTNNA1, AGT, CLASP1, ACADSB, YWHAE, AXIN2, RSU1, KCNK1, RELN, VEGFA, APP, CORO1A, SPINK5, SORCS1, VAV1, ANG, CXCL12, RDX, NR1H2, TRPM3, GRIK1, MYO7A, DLG4, YWHAH, ARHGEF3, APOL2, LHCGR, CARTPT, TRIOBP, NLGN1, LRFN2, APOM, PBX3, CACNA1G, CLIC5, LSR, TGM2, DAAM1, RASGRP4, NEFM, FOLH1, KCNT1, ADAMTS13, ARHGEF33, BMP4, LIPC, QRFP, HSD17B3, CUBN, GLP1R, CHRNA7, SELE, APOE, DPM1, SGIP1, AMIGO3, DTNA, MYL4, WNT7A, CLCA1, METAP1, PAFAH1B1, CHAT, DSP, CRHR1, DOCK10, EPO, TGFB1

Column: srep19429-s4.xls-tchol-go-Unnamed_31
Caption: Supplementary dataset 3
Genes (171): TNXB, DOCK1, ASGR1, CHD7, TNF, SLC6A19, NFKB1, CADM1, KCTD13, EPHA5, SOAT2, PAFAH1B1, DLG1, TJP2, DENND5A, C1QTNF1, CCL21, MYO1E, VDR, KCNV2, POU3F3, CPS1, NECTIN1, SPTSSA, EPHA4, PRKCA, RABGAP1, KIFC1, PEX13, MYBPC2, STAB2, KCNJ16, CAMK2B, LLGL1, ITPR1, SFRP2, SLC1A6, KCNA1, MEF2C, FKBP1A, FEZF2, KCNC4, GRIN3A, SPOCK1, PTEN, RCSD1, FGR, ARHGEF3, PKD2, ADORA2A, AP2A2, DLC1, EGR1, GRIN2B, CACNG7, LRRK2, SOAT1, NCOA2, USH1C, PARD3, FSTL3, GRAP, CASR, CHAT, KCNK12, DCK, DHCR24, ANKS1B, MEOX2, ITGB2, TGFB1, FGFR3, CHRNA4, SORBS1, COL4A4, MBL2, DRD2, CARTPT, RALA, KCNH1, ST6GAL2, NEFM, ARPC1B, REST, KCNH7, APOC1, SNCAIP, CPA1, MUC4, CYP27A1, ABRA, SELL, MEGF10, PRSS2, MS4A2, RXFP2, PTPRJ, TNIK, HDLBP, SERPIND1, ITGA8, FGF1, SORBS3, KCND3, SLC1A3, MYO5A, SHANK3, PCDHA1, NIPBL, NTN1, NETO1, LSR, SGSM2, KCNT1, GABBR1, SLC39A7, LDLR, WNT3, CHRNB2, APOL6, ERBB2, MYO1A, NGEF, SLIT1, PTPA, KITLG, GJC1, ACTR2, TNR, DIXDC1, LHCGR, CACFD1, SGK1, ATP8B3, TH, SYTL3, DPEP1, NGF, PVR, KIF25, KAT2B, CPQ, APOL2, CCN1, PIGT, PRKCZ, NEDD4L, CRHR1, BUB3, GPIHBP1, GRIN2A, ATP11A, TRAM2, CACNA2D1, SYNJ2BP, NTAN1, MAP2, CACNG8, TPM3, RANGRF, SRCIN1, RAB11FIP3, NEIL2, SPARC, GSR, MAP2K6, ARHGAP8, SPINK8, NPC1, GLRA3, LIMA1

Column: srep19429-s4.xls-tchol-go-Unnamed_32
Caption: Supplementary dataset 3
Genes (178): DRD3, PTK7, ATP9A, ADCY3, CACNB4, CAMK4, AGT, ACTB, CYP7A1, CYFIP1, PLEKHG7, ROPN1B, NDC80, HRAS, NECTIN2, PDGFRB, MYLK, FILIP1L, APOH, NECAP1, HCRTR1, PRKCG, GAS6, APOE, UTRN, KCNAB2, CHRNA3, SCARB1, KIF11, PCDH12, LIPC, LAMA1, SV2C, SCN2B, GNG4, FMO5, NTN1, GRHL3, VPS4B, SHOC2, DOCK10, WASL, CYP11B1, CHRNA5, KCNJ1, KCNA1, KCNK12, RASGRP3, PTEN, GHSR, KCNG3, AARS1, LCAT, MMP27, ADAMTS5, PLD2, EHD1, KCNN4, CXCL12, CD36, SLC30A8, ITPR1, NRCAM, SPP1, CCR7, MAP1B, WT1, LRRK2, ADAMTS8, COL4A2, GRIN2A, FOLR1, CACNG7, HTR3C, SNCA, SRCIN1, COL25A1, NME5, EPHB2, KCNK3, MYZAP, ARHGEF3, ADIPOQ, DLG1, SCN5A, RTN4, PLK2, SYNDIG1, PRCP, SULF1, OPRM1, CAMK1, CPA1, DACH1, TLR6, PLA2G1B, ADORA1, TRPC4, ATP11B, FKBP1A, GRIN2D, SHH, PLCB4, ZDHHC17, SGK1, RAB5A, PLCG1, CUBN, GRIA1, PPIP5K1, IFT122, SLIT3, CX3CR1, ITPKB, CACNB1, NLGN1, RXRB, MAG, BEST1, HAO1, TACC3, SLC24A2, ANGPTL4, ADCYAP1R1, MTMR2, ACER2, VEGFB, TNR, DOCK2, SHANK1, TTN, PRKCZ, COL4A3, COL15A1, GRIN3B, TBC1D4, AXL, BMPR1B, CDH23, EGFR, PIK3R1, WFIKKN1, YWHAH, EMILIN1, DSTN, KCNQ3, KLF7, MYO18B, PDE1C, EPO, CACNA2D3, CDK5, ITGA8, TEK, ERBB2, LZTS1, VEGFA, SYT7, CRYAB, KCNT1, NAV2, PIP5K1A, PEX5L, CALCR, MYO5A, APOL6, PARD3, ITGB8, HDLBP, MYO7A, PLEKHG2, ITGB3, KCNMB2, BUB3, SELL, GDNF, FARSB, RASA1

Column: srep19429-s4.xls-tchol-go-Unnamed_33
Caption: Supplementary dataset 3
Genes (168): MMP9, MS4A2, AMACR, LCP1, GDNF, RYR1, SFRP2, MAPKAP1, MYO5C, AK9, PECAM1, CLSTN2, LAMA5, ADAMTS3, EPHA4, SORL1, CHRNB2, PXN, PCTP, APOH, FARP1, SYNPR, PPARA, ADGRD1, GPIHBP1, KITLG, CAV3, GRIK2, MSX1, RAB27B, CACNG4, SLC1A2, HES1, EMX2, ANKS1B, ACTG1, WNT3A, DBH, SNCA, PRKCQ, CACFD1, SHH, HDAC5, THBS2, CCN1, SEMA4D, BMP5, NGEF, ADAMTS8, RAB3C, DRD2, SFRP4, NME3, PDGFRB, GH1, PTPRF, CHAT, HSPA2, TPCN2, DOCK10, F2RL1, COL4A1, SCN10A, PTPRZ1, TNK2, RASA1, ERBIN, APOC2, VCL, APOC1, BCR, CDH9, SPTAN1, ANLN, YWHAE, NGFR, NAALAD2, DIXDC1, FKBP1A, KCNAB2, SYNGAP1, LRP6, GRIN2C, KCNMB1, HOMER1, CACNA2D1, IGSF9, CCBE1, TRPC1, GNG12, SYDE1, TNFSF13, PTGS2, DDX11, GLP1R, SULF1, HNF1B, MMP17, NR1H3, PLEKHG1, WEE1, CD40, RELN, KCNB2, MYO10, KCNA2, APOL2, MYO18B, APOBR, GRIN2B, IL7, APP, PLA2G7, ITK, DRD1, TXNRD3, INSR, SGK1, PLPP3, RHOH, ADRA1A, SIPA1L1, KCNMB3, CD207, NDC80, DLG1, CPN1, ATP10D, DNER, CACNG7, ITSN1, CDK5R1, LRP1B, KIF18A, CASP3, CABP1, MYO1F, REST, ST3GAL2, ITGA11, BDNF, SYNJ1, ANG, DEGS2, MSH6, COL5A3, NME6, FAT1, MYOM2, SPTBN2, ITPR1, VPS4B, CACNA2D3, KCNK1, KCNQ3, NBN, TOP2B, OXTR, FUT3, SCRIB, CXCL13, SLC3A1, LDLR, CACNA1I, MAPK1, POU3F2, TRIOBP, CCDC88A

Column: srep19429-s4.xls-tchol-go-Unnamed_34
Caption: Supplementary dataset 3
Genes (171): DENND5A, ADRA2B, EP300, TK2, NETO1, ERMN, NCALD, ADCY6, APOM, CACNA1E, TNIK, ALS2, ADM, KCNN1, PDE2A, ZDHHC17, ATAD1, GSN, GDNF, RTN4, ITSN2, RAB8B, PITPNA, CLCN3, VEGFC, CTHRC1, ACVR1, CPS1, BNIP2, APP, SIAH1, RIMS2, CDH23, DRD1, CPN1, LAD1, ZP2, SULF1, PRKCZ, PGAM2, USH1G, NR2E1, GGA2, ADAMTS12, FOXP2, DDX11, MYZAP, ATP1A3, MS4A2, BCHE, HLX, COL5A2, GHRL, INSC, OSMR, SERPINE2, CXCL6, APOE, TBCD, GPM6A, DHCR24, TNK2, KCND3, DLC1, NPHS2, AGRN, NGEF, ADCY9, LDLR, APOBR, FAN1, GFI1, LIMK1, CACNA2D1, CTNNA1, ADAMTS8, GAPVD1, STRA6, MYO1E, SORL1, STX12, ITGA1, EPHB2, PPARD, CXCL12, SLC11A1, KCNMB1, CDK6, ADRA1A, RAP1GAP, CAV3, STK25, RANGRF, SLC26A7, SLC24A4, KCNJ15, CLIC4, NPC1L1, KCNK1, GRIN2B, SOAT2, TRIB1, ADORA1, CFTR, PDPN, NUMB, RUFY3, MMP2, PIP5K1C, ATP11B, RALGAPA2, SEMA4D, EFNB3, CDH1, NME7, GYS2, CALM2, ARF6, CASR, NOS1, CHRNA1, RPH3A, TBC1D1, SHH, CABP1, CALCR, SPTAN1, ATP11A, CELSR1, MYO5A, CITED2, ARHGEF28, DTNBP1, CD109, MYO10, SYNGAP1, MAP3K5, LEF1, KCNB1, LAMB2, BCL2, CENPE, PVR, CCL19, NID2, ANGPTL4, CELSR3, LIME1, SEMA6A, FGFR2, PRKCG, CACNG5, PINK1, ST6GALNAC5, VLDLR, MYO7B, KRAS, SPHK2, KCNMB3, CCN1, CACNB3, PTPRJ, TNR, SPTBN4, MYH6, KCNH1, GLRA3, GNAI1, APOF, SGSM3, RNPEP

Column: srep19429-s4.xls-tchol-go-Unnamed_35
Caption: Supplementary dataset 3
Genes (165): PSEN1, LIMS2, PLEKHG2, KCNAB3, HEXA, WFDC1, SLC1A4, PEX5L, FOLR1, SNCA, PIP5K1A, ABCC2, ADGRE3, EFNB3, MYO18B, CD5, TRIOBP, FNBP1, ADAM8, KCNIP1, CTNND1, CXCL6, TEX14, PNLIP, THSD4, SYNPO, APP, SULF2, HNRNPK, ATP8B2, NR4A2, NGF, ACE, MAP1S, PLD1, MAPK3, PPARD, ATP2A3, MYH9, RAC1, LINGO1, RSPO2, SCARB1, ADCY8, ADD1, ADAM10, OSBP, FBXO45, ADRB2, TNF, TNFRSF1A, PTEN, ROBO1, ACAT1, FOXK1, ITPR1, EYA1, SV2A, EPHA3, ADRA1A, YWHAH, FKBP1B, SCNN1A, KCNJ6, NPC2, GLP1R, KCNU1, SLC40A1, CACNB4, PF4V1, PRODH, KCNK6, KLF4, NETO1, CENPE, KCNT1, HAP1, CACNA1H, COL13A1, ZNF207, SLC22A4, SYK, ATP11A, EPHA5, TNNT3, FARP2, ANG, MPO, ARF6, NOG, RASAL1, KCNH1, DRD4, DBH, PRKCI, TRPV1, CDH8, BCHE, AGBL3, DICER1, FKBP1A, CYP7A1, LIME1, ADNP, KCNMB2, SHOC2, TRPV4, TRPV2, SLC18A1, SOAT1, FOXB1, CACNG7, GHRL, MYO10, DOCK2, TBX3, CALCR, NMT2, COL4A1, KCNJ16, SGSM3, AXIN2, GRIN2A, EPHA7, UCKL1, COL4A4, NR2E1, ST6GALNAC4, KCNK13, APPBP2, PINK1, CCR7, ABCA2, JAM3, PRKACG, TGFB1, SAA4, WNT5A, DLG4, SERPINE2, OXTR, STK25, DTYMK, APOF, CACNG6, ST6GALNAC5, HLA-G, RAP1B, SKA2, ADRB1, GIP, RAB3IP, VTN, DIXDC1, HMOX1, PKP4, P2RX7, OPRK1, PLCG1, F2R, NGFR, PLOD2, PDLIM5, SHH, MYLK

Column: srep19429-s4.xls-tchol-go-Unnamed_36
Caption: Supplementary dataset 3
Genes (169): NAALADL1, KCNT2, OSBP, SREBF2, SERPINA10, COL9A3, VEGFA, SHH, TSHR, GOLGA5, CALD1, VLDLR, ACHE, ITGAM, CAMK4, PLXNB1, INPPL1, CHRNA3, PODXL, EYA1, DOK7, PDGFRA, FLT1, ERBIN, F2RL1, COL28A1, SAA4, REST, ATP8A1, ADCY3, GRIN2A, CLEC7A, TGFB1, NKX2-1, BTG1, NGF, WNT7A, NCS1, BIRC2, KCNMB3, NOS2, IL33, CLCA1, SH3PXD2B, CDK5R1, CAV1, BICD1, LIPC, ERC1, MYO1A, ADH7, ADD1, ATM, SNAP25, KCNJ16, WNT11, LASP1, GDNF, APBB2, CACFD1, KCNG3, SHANK2, LIPG, PCTP, NRAS, CYP51A1, SYK, SEMA3A, KANK1, SLC4A1, PTPRF, TLR4, ANG, MKKS, ACTB, AXL, CACNA1I, KCNB2, MYLK, GRTP1, ARL3, FLVCR1, MGLL, ZNF207, PTEN, SLC25A10, DRD1, RAF1, SMAD2, CXCR2, CACNG1, TNR, LCAT, CCKBR, HNF4A, KIF20B, SERPINC1, EPN2, TULP1, AK1, SERPINE2, SS18L1, EZR, SPTLC2, CLDN9, TJP2, DRD2, ADM2, OXTR, SVIL, CACNG7, ADRB2, CUBN, NOTCH3, P2RX7, NECTIN1, CAMK2A, PDGFRB, PRKAB2, MAPKAP1, EP300, CHRNB2, SERPINE1, APOL1, SYNPO, OPRM1, KCNC3, PAFAH1B1, WNT3A, NPY, CD40, ARHGAP26, LPL, KCNMB2, CHODL, ARHGEF12, XYLT1, TWF1, ADCYAP1R1, MAPK1, HMX3, NR2E1, SELL, MCHR1, MMP8, CATSPERD, GIP, CACNA2D1, ATP2C1, TEX14, KCNC2, CPO, CYP11B2, RABGAP1L, ITSN1, LDLR, COL19A1, AP2A2, PDS5B, FARP1, ADAM11, RTN4, APOD, NLGN1, PEPD, GRIN2B, FGFR2, BCHE, FMNL1

Column: srep19429-s4.xls-tchol-go-Unnamed_37
Caption: Supplementary dataset 3
Genes (166): ADAM11, EPHB3, KCNK10, APOM, PDLIM2, CAPZA1, GRIA1, SHROOM1, SYTL2, POU4F3, TNFRSF10B, MPP3, KCNJ1, EPHB2, FSCN1, EGFR, RHOG, KCNG4, CD40, COL18A1, NSF, KCNAB2, APOL1, EDN1, CASR, GRID2, VWF, WFDC1, SOAT2, BCHE, ST6GALNAC6, TEK, GNAI2, FOXC2, CGNL1, ANGPT1, MYH6, PDGFRA, ABCA5, ADA, UNC13A, ACE, PIK3C2G, CACNA2D1, MMP11, CAP1, ARHGEF28, ANG, FOXK1, ADCYAP1R1, PLXND1, SFRP4, PDGFB, PINK1, HRAS, ITK, RAB3C, NME3, ITSN2, ARAP3, NUMA1, CXCL12, PAFAH1B1, CDH6, PXDN, CCKAR, TCF15, NR1H3, TCF21, CHD7, JUN, OLR1, CHRNB4, CFTR, STX3, CDK5, PEX5L, NMUR1, KIF3B, MEF2C, SGSM3, METAP1D, PKP4, RUFY3, SCLT1, CMPK2, CHRNA5, ROBO1, TXNRD1, PHYH, ABI2, RHOC, TACR1, MBP, FKBP1A, KNCN, KCNB2, ADRA2A, CACNG8, CHRNA7, FLT1, CACNA1D, CAMK4, MYO5A, TNFRSF12A, PKDREJ, PDGFRB, LIPC, LAP3, CTNND1, ABCG4, MB, FGFR3, PDS5B, GATA4, NUMBL, FCN2, KCTD16, TENT4A, DNMBP, PPT1, LPL, SORBS1, APOC2, CALCR, DLGAP2, FGFR2, NECTIN1, DAAM1, WNT3A, NDUFS3, MAP2K1, ACHE, OXTR, ADCY8, NRCAM, STRN3, CDH5, SLC1A4, LTBP2, KCNN1, ENTPD4, CCK, NOS3, CSRNP1, GRM3, CHAT, GABBR1, PLA2G1B, PPM1A, CAMK1D, KCNMB3, NPR3, PCYOX1, KCNJ2, CDH1, PDPN, CHODL, MYBPC1, WWP2, CCKBR, GRIN2A, CACNA1B, ID4, GLRA3, PSEN1

Column: srep19429-s4.xls-tchol-go-Unnamed_38
Caption: Supplementary dataset 3
Genes (164): FCRL6, MYO1F, MUC2, ISLR2, ADAP2, EPHB2, FOXJ1, MGLL, GRB2, PDE1C, MAST2, DAPK1, GREM1, LAMA2, CADM1, TNNT2, FCN3, PPARA, YWHAE, CCN1, DAG1, RPH3A, PPARD, LST1, SLC24A2, GRIN2D, KCNH2, CACNB1, PAFAH1B1, AGTPBP1, NPY, PLEKHG3, SRCIN1, COL6A5, MPV17, MEF2C, PTEN, PROK2, TGFB1, DLC1, POR, CDH23, OGDH, PSEN1, LMF1, KCNJ6, BCL11A, PLCG1, TIPARP, ATP9B, BCR, ZFYVE16, PEX2, ADCY6, CHRNB2, COL3A1, SGIP1, VEGFA, NKX2-1, SYK, NDEL1, FGD5, FER, XYLT1, TENT4A, CACNG6, EPHA3, SYTL3, MYH9, PLCB2, NPC1L1, PCYOX1, TRPV1, ARV1, DNM3, EGFLAM, AK2, S1PR1, CERS4, ABCA4, GRIK1, ATP2A3, ATP2C1, PIGZ, KIF18A, EPB41, WNT9A, TJP1, NECTIN1, TBC1D3, CTNNA1, LRRK2, NME7, TACR1, MYO5A, LNX1, SYT2, NLGN2, CACNA2D3, KCNJ2, PRSS12, CNTNAP1, VAV1, AGER, CACNB3, CPA5, TAP1, MET, ITGA4, ADRA1A, RXRA, SSTR2, WNT11, GRHL3, INHBA, SNCA, EEA1, KCNH1, NR2E1, OXTR, KCNN1, ITK, DDC, SPOCK1, CDH2, NGF, BEST1, HTR3C, NOS1, CACNG7, SVIL, CHRNA1, PRKCZ, ACHE, APOC1, FKBP1A, CNDP1, GLP1R, PODXL, CACNB4, GIP, FOXC2, TINAG, ADIPOQ, CDC42, ACOT8, KCNB1, EPM2A, MMP2, POLB, SPTBN5, MAPK3, PLA2G1B, CFTR, DSP, HIPK2, CASQ2, PREX1, MAP3K1, FOSL1, CAMK1, SLC1A2, PKDREJ, KNDC1

Column: srep19429-s4.xls-tchol-go-Unnamed_39
Caption: Supplementary dataset 3
Genes (162): AKR1C1, ARAP3, TLX2, ADCY6, MYO10, FGD5, LPL, GABRB1, RAP1B, EP300, LHPP, SYK, COL4A1, DCDC2, ZDHHC7, ALS2, EBPL, BCR, CCKBR, STRN, KCNG2, ADGRG6, EYA1, CDK5, RSPO1, SEMA3F, CHMP1A, OSBPL5, CPT1A, GPM6A, FKBP15, MYO1A, IP6K2, ANGPT1, GM2A, FLT1, SRF, GPIHBP1, CDH2, NCOA2, AGBL2, KCNU1, EPB41, PAFAH1B1, KCNJ6, RRM2B, CHDH, FABP1, KLHL41, NGF, SMPD1, NPY, CSNK1D, LGALS1, ZNRF2, DOCK8, NRCAM, BCL11A, AGTR1, HMGCR, TIPARP, SORBS3, SNCA, WWTR1, SEMA7A, PRKACB, POU3F2, IMPG1, KCNH1, GRIA1, RAI14, PTK2B, MYO16, NR2E1, SMARCA2, ADCY8, PRKAA2, AP1B1, CDH15, PJA2, NPY2R, DLG1, RAB27A, CPO, CNIH3, ADCYAP1R1, PRKACG, GNAI2, CSRP3, FBN1, CACNG6, NHERF4, NMU, EHD1, CHRNA7, GRIN2D, CACNA1H, MSR1, APOE, FARP2, CACNA1I, ABCA4, CLN3, THBS2, SEMA3A, PSEN2, SYNDIG1, CHAT, DAPK1, TUB, P2RX7, EZR, COL6A6, PDGFB, ESPN, LIME1, METAP2, NRP1, GRIK2, CAMK4, KCNC2, ADAM15, KIF18A, SAA2, RGS19, GABBR1, PRDX6, KCNIP1, NUMBL, TRIM9, SLC8A1, FOXF1, ARHGAP26, MYBPC3, GLP1R, MYO1C, APOC1, GREM1, COL28A1, TNC, CDC20, NPAS3, SERPINC1, KCNA1, SELP, KRAS, KCNMB1, CACNG7, NDRG1, GNAS, LTBP2, MAP7, RAPGEF4, CADM1, ADAM9, UCK2, ANK1, RAPSN, VLDLR, ACER3, SMAD3, NPR1

Column: srep19429-s4.xls-tchol-go-Unnamed_40
Caption: Supplementary dataset 3
Genes (162): CATSPER2, PLEKHA8, LAMB3, CHRNA4, ADM, KCNC2, PAFAH1B1, CAP2, FMNL1, ZDHHC2, RASGRF2, P2RX7, TACC3, SYT7, PARD3, PDGFRB, AIFM2, MAPT, ST6GALNAC1, CDH15, IP6K1, TRPV1, LRRC4B, ZMPSTE24, RAPGEF2, SNTG2, AMBN, CDH9, COL28A1, NPC1, APOE, RAB11FIP2, TRERF1, RRM2B, ITGA4, KCNMB2, CHMP1A, SNCA, IL1RN, MYOZ3, AAK1, PDGFRA, CPT1A, SCN3B, PLA2G2A, ALS2, CAPRIN1, ITIH5, GIGYF2, CHRNA7, CHAMP1, LGR4, HIF1A, KCNB2, KIF3A, DGAT1, GRIN2B, PRKACG, SOAT1, DLGAP2, VCAM1, MAP1B, NOMO3, GRIN2D, CDK5RAP2, HSD17B12, NLRC4, ADORA2A, EFNA3, DNAH11, WNT2, SGPL1, ZNF354A, SHMT1, APOC2, FKBP1A, CACNG6, G6PC1, PTK2, ITGB3, NLGN1, ARPC5L, SLIT1, DES, ATP1A3, CHD7, TRIOBP, HTR2A, ACTN1, ERBB2, KLHL3, KCNH7, THY1, MADD, GLP1R, EGFLAM, RACK1, B4GALT1, SLC6A7, ANO4, ADGRF1, DSTN, OXTR, NTN1, KCNAB3, SCYL2, GJC1, MEGF10, ACTB, CYP51A1, CAMK4, TBCK, TNNI3, P3H2, LRRK2, YWHAE, LIPG, CDH2, GPM6A, DKK1, PCNT, AGRN, C5AR1, TRIM32, GAL3ST1, OGDH, CLN8, CACNB4, EPHA1, PLCG1, AKR1C3, GPR12, IPO7, EDN1, EP300, ADCY3, SFRP2, CAMK1D, TRAF2, GRIK2, SLC39A8, DTYMK, ARHGEF38, POU3F3, ANTXR1, KCND3, TACR1, DRD3, SCN2B, NMU, ANXA6, CCL21, CCN1, WNT3A, SGSM3, KCNA10, ZP2, CRHR1, RSPO2, ITGAV, GRIA1, SEMA3E

Column: srep19429-s4.xls-tchol-go-Unnamed_41
Caption: Supplementary dataset 3
Genes (160): ICA1, ADORA2A, WNT11, NPTN, GNG12, CHAMP1, RSPO4, CDK5, CFTR, AP2A1, GRIK3, PREX1, ASS1, FMO4, OPRM1, ABCA5, CD4, CHRM1, BOC, DLC1, ANKS1B, SRF, CACNA1D, ERBB2, PMVK, RAB3GAP1, TBC1D2, RAP2A, ATP8A1, SYNE2, HOMER1, NCAPH, ARPC5L, POU3F2, KIF17, FAS, LAMA2, PDGFRB, CACNA1I, SLC6A18, PRKCZ, SMOC2, KIF2A, MTOR, NMUR1, CDH22, GABBR1, NKX6-2, RPS6KA2, ZNF354A, LHX6, PRSS8, APOC1, COL26A1, FXYD2, GRIN2B, ITM2C, DENND5A, GHRL, PEX5, CEL, CD36, CDIPT, ADGRF5, ECI1, TEK, PPP1R9A, ARHGAP15, FGFR1, HIF1A, RCSD1, CALCR, SLC12A2, SLC30A2, GRIN2D, ADRA1A, KCND2, GLRA3, SMAD3, ILK, SFRP2, SPEF2, PIGQ, CDH7, ICAM1, CPA5, PICALM, APBA1, AGT, MYO5B, KCNMB2, CBL, ACTN2, AEBP1, RHOG, SYTL2, ARHGEF33, MAP1B, ADCY3, SLC13A2, CACNG1, LCAT, WNT3, PITRM1, MIB1, CDH24, WNT5A, ATP1A3, DLX5, F2R, SCARB1, FLT1, CELSR1, ADAM8, POU4F1, KCNT1, SMAD5, RIMS1, KCNT2, APOC2, NR2E1, FOSL1, NID1, LIPC, CDH9, HTR1A, GRIA2, EPHB3, TRPV3, STIM1, CNR2, FDXACB1, GBA1, QSOX1, ARHGEF12, CPAMD8, SPACA3, SELP, PLD1, SPTBN4, DDC, ITGA3, CAV1, VLDLR, SNCA, CACNA1E, CTNND2, KCNA1, PDLIM5, KLK8, SLC8A1, GNG4, ACADM, ROR1, TNXB, MAP6D1, WNT9B, MSR1, SCARF1, PITPNM1

Column: srep19429-s4.xls-tchol-go-Unnamed_42
Caption: Supplementary dataset 3
Genes (162): RGS5, SPINK5, ATOH1, RAC1, EFNA4, DNMBP, KCNG4, SOX9, B4GALT1, MTMR2, DDI2, KCNJ6, GPSM2, NLGN2, DLC1, CABP1, RXRA, SMC4, TRPV4, AURKA, DNAH2, MYO9B, SSH1, SLCO2A1, PGF, ADAM9, KCNB2, ACACA, ACTR3, RNF6, NMU, KCNH4, BDNF, C1QA, NME6, CAPRIN2, NPTN, ADRB2, SLIT1, ATP2C1, PLA2G4D, MTOR, MRAS, PPP3CC, COL25A1, CORO1A, VAPA, NCAPH, ANO5, KLHL1, DISC1, FER, NSF, CAPZA1, PLD2, OXTR, FYN, COL19A1, SKIL, DGUOK, CHRNA7, MAPK1, ACTG1, COL1A2, TEK, COL4A4, STRA6, POU3F3, ANG, CTSA, BBS4, PKD2, SHC4, GRIN2D, DRD5, PICALM, DENND1A, ADRA1A, GRIK2, HACE1, MYO1F, FCHO1, MYO5A, BMP4, PLEKHG6, ADAMTSL1, PTPRK, KCNH7, NRXN2, ATP9A, TMEM163, APOC1, PDGFB, VASH2, PCDH9, DNAJA3, TACC1, RAB3A, MMP14, GJC1, TRPV1, CACNA1I, SYNJ2BP, GRK2, CADM1, TMOD1, ITK, SESTD1, CORO2B, ABL1, KCNQ3, FOXP2, SLC18A1, NMUR1, KCNK12, ARHGEF3, COL2A1, PDE1A, CHRM1, SERPINA12, PEX5, AGTR1, CNKSR3, ST8SIA4, NECTIN3, DRD4, KCNU1, PTPRF, MYH9, GRIN2A, RAB5A, CTNNA1, TESK2, NPEPL1, PEX5L, PIGN, CACNA1D, DAPK1, CHRNB2, EDN1, SNAP25, STEAP1B, GPCPD1, PLCB2, GLP1R, SMAD3, GRIN3A, APOE, SYDE2, P2RX7, ICAM4, RTN4RL2, STX12, APOM, PRKCD, PON1, APBB2, CACNG8, MMP13, HCRTR2, FUZ, CORIN

Column: srep19429-s4.xls-tchol-go-Unnamed_43
Caption: Supplementary dataset 3
Genes (160): GH1, LAMA3, RGS14, EPHA4, PCDHB10, VAMP5, TFAP2A, GRIN2A, LGALS1, CACNA2D1, CCR7, SCARF1, EMILIN1, FCER1A, DRC4, ALS2, SPINT4, RBP4, HCRT, CAPG, MYO18A, ARHGEF11, BDKRB1, SCPEP1, CACNA1G, RASGRF2, SGK2, P2RX7, OXT, SHROOM1, PDYN, NUSAP1, KCNJ18, TYRO3, CPB2, ILK, CALY, HSD17B12, SKI, GRIN3A, DISC1, SIRPG, ZFYVE28, FOXP2, RSPO2, CLEC7A, ZAN, NDEL1, ARHGEF33, PLEKHA1, GPNMB, KCNN1, SFRP2, SLC11A2, ANO10, TMOD1, VAMP1, DICER1, GRIN2B, CUBN, PHACTR4, PANX1, PLEKHG3, RET, KCNA1, SCRIB, TPM3, ATXN2, CD207, RAB8B, GPM6A, TBCD, CBLL1, PSEN1, ETFDH, PIGY, ATP8A1, SMC4, GAS6, EPHB3, RGS1, PDGFB, CNTF, CXADR, LFNG, CD44, SOAT2, SPTBN4, ADCY6, LNX2, RAP2A, PTPRS, SLC6A4, ACER3, PRKAR2B, KCNK1, PLEKHG7, OSBPL5, APP, CPE, SERPINE2, LDLR, PLCB2, KCTD12, TMEM97, KCNQ3, CCKAR, JUN, NPC1, ADORA2A, APOE, MYBPC1, NETO1, MMP19, FABP2, CARTPT, PGLYRP3, SMAD7, FBLN5, PLCG1, GRIA1, ACTR2, TNR, NOS1, PLA2G4C, FGFR2, MYH15, SLC38A6, KCNC4, PTK2B, JAG1, NUMB, EDN1, APOC2, CHRNA7, EEA1, FAT1, POU4F2, S1PR1, FBLN1, SLC8A1, AK1, GPRIN1, CACNG6, MARK2, PRKACB, ADRA2C, ANGPT2, MAPKAP1, RAPGEF4, KCNAB3, VEGFB, ADCYAP1R1, KCNH1, NPR1, HMGCR, MAP3K5, PPT1, CNIH3, NR1H3

Column: srep19429-s4.xls-tchol-go-Unnamed_44
Caption: Supplementary dataset 3
Genes (162): MYO5A, ADORA2A, RBP4, IL6, NOMO1, NUSAP1, WASL, RAMP2, IGDCC3, MYO1H, FGF12, AGTPBP1, KCNJ6, SPARC, CYFIP1, CALD1, PRKCD, FGFR1, MTHFS, CRACR2A, LZTS1, KCNQ3, ATP2C1, BIN1, APOC2, PDGFB, DCC, CACNB4, TRERF1, INSR, DLG1, RALGAPA1, NDC80, GABBR1, ACTR3, FGF1, EPB41, ALMS1, S1PR1, SLC38A4, C5AR1, ABCC8, PSEN2, MINK1, PEX5L, THSD4, FREM1, TUSC3, PDGFRB, FKBP1A, ARHGEF3, ETFDH, ELMO1, PRKACB, FGFR3, ADRA2A, EPYC, GRIN2A, CCN2, SMO, KCNK13, SPOCK1, PLSCR1, ZWINT, KCNJ18, UBE2V2, LRP6, TPM3, TRPV4, ADAMTS3, SYNPO, PTH, ITIH2, CDH3, ID1, EPHA5, TGFB3, SMPD4, PNKP, CACNA1D, ITGAX, POR, GGA2, MKKS, SCARB1, KCNQ2, PTEN, RNF6, DOCK10, TWF2, STK36, COL5A3, INHBA, HRAS, KCNC3, TNNT2, SPATA13, KCNK1, NPTN, COL4A1, TBC1D22A, ANO6, CYP46A1, KCNT2, ATP1A3, LEF1, PCTP, NOTCH1, BCL10, VEGFA, CTNNAL1, DOCK9, KCNH2, SPAM1, KCNAB2, KCNC2, DRD2, SLC6A4, ASGR2, TRPC3, SYDE1, SCN2B, FGD5, DRD4, SPP1, BICD1, SH3GL2, GAL, SYNGAP1, CNR2, IPO7, STX12, CHST12, AGTR1, CDH8, GLP1R, COL1A2, NR4A3, ITGA3, LAMA4, LHX1, HNF1A, NLGN2, CCR7, CYP7B1, DGAT2, PPT1, TNXB, CLDN14, IFNG, PRKACG, KMO, FFAR4, NEBL, GRIN2C, WNT3, ACTC1, LPA, SLC30A6, BRSK2, DYNLL1, PLD1

Column: srep19429-s4.xls-tchol-go-Unnamed_45
Caption: Supplementary dataset 3
Genes (157): HCRT, TAX1BP3, PLCG1, ITGB5, PMP22, GRIN3A, PREX1, GNB1, NPTN, WT1, COL25A1, CXCL13, GPR55, JAM3, MYO6, ADCY3, SCN2B, TG, EPHA5, RABGAP1L, COL5A2, GRIN2B, KCNK18, RPH3AL, ABCC8, TRPV4, CDH1, ST3GAL6, ITGA7, C5AR1, CGREF1, CACNA1D, RYR1, AFTPH, GABBR1, PRKCZ, SATB2, MYL3, PCDHB16, HSPG2, ZDHHC3, FLT1, VEGFA, ZWINT, INSIG1, FAT3, CLIC4, MMP7, PRSS2, GRIN2D, KIF27, AGT, NEUROD2, HMCN1, TRPC4, EFNA1, KRT5, NLGN2, CCR7, SGSM3, TTYH1, NPC1, NECTIN3, DTNBP1, CHRNA6, HRAS, DLG4, PPP1R9A, RAG2, CEL, ARHGEF11, ADORA2A, OSR1, FGD6, MTTP, NPVF, KCNC2, FOXG1, NPY2R, S1PR3, ROBO1, WFDC1, CACNG4, GPX3, ACAD10, AGGF1, RCAN1, KCNJ16, PRKAR1A, SFTPD, CACNA1I, CCL19, CMPK2, GRM3, PPARG, PIKFYVE, TANC1, ASCL1, ID2, CHRNA7, APLP2, MYBPC3, KCNH7, CDC20, ARHGAP8, CDH10, RIMS1, PLEKHG7, CDK5, CHST2, DMTN, RAPGEF4, ADAMTS3, KCNG1, WFDC6, AEBP1, SPTLC1, SIPA1L1, PICALM, ERN2, PANX1, CLIC5, CRP, KCTD16, CTNNB1, TRPV1, NGF, SIGMAR1, GRIN2A, KCNK1, TULP1, MEPE, STIM1, PITPNM3, ARL2, PBX3, ALDH1A2, EGFLAM, PMVK, PPT1, OSBP2, HAS2, ACTB, RHOA, NOSTRIN, SERPINE2, NGEF, ANGPTL4, STRA6, CCDC88C, TNR, NCAPG, ANG, SRD5A1, CRH, BMPR2, JAG1

Column: srep19429-s4.xls-tchol-go-Unnamed_46
Caption: Supplementary dataset 3
Genes (154): GLP1R, TRPV6, SPTBN5, PEX5, SLC24A2, FGD5, RASGRF2, APOL3, IGHMBP2, LMF1, TNC, NPY, FOXC2, HSD17B3, HTR3C, CHRNA1, RGS19, PGLYRP3, LDLR, AFDN, PEX5L, CAPZA1, TLL2, RIC8A, DCC, PLS1, APOC2, SRGAP2, VEGFA, JAM3, PEX2, NTAN1, ST3GAL6, LINGO1, OPRL1, FZD8, ARF6, CTNND2, CDH1, NAPEPLD, PTK2, SLC30A6, C3, GABRA6, ACVR1C, PTK7, APP, PIEZO1, CUL3, FBLIM1, HACE1, BCR, SYNGR3, TBC1D3B, CACNB4, MAP3K8, DNAJC2, WFDC8, KCNJ14, GRIK4, CWH43, NOS3, BDKRB1, DLG4, FGF1, DOCK2, ARAP3, IQGAP2, CFTR, RTN4R, KCNG2, FLT1, PTGIS, KCNG3, RYR2, RPS6KB1, NTRK1, MFNG, SPTBN1, MYO9A, KRAS, SEH1L, NRAS, SESTD1, ALDH1A2, TRPC3, SLC7A9, AKR1C1, NCAPG, HES1, ADRA2A, APC, UCK1, CALD1, SYNGR1, CACNG7, MAP2K1, CAMK1, PON1, NOS2, TRPV1, KCNK13, GRM3, EGR1, TFPI2, KCNJ16, COL8A1, TNFRSF1A, JAK2, IL6, ZPBP, RGS14, SPTBN2, ZEB2, PCDHB9, HNF4A, GRIN2B, MYH15, IQCJ-SCHIP1, SLC29A1, CYP7A1, GABRB3, USH1C, ATG7, PAX7, NMUR1, GRHL3, INHBA, DLG1, SNCA, CPB2, DRD1, SCRIB, TNN, DPP4, TUSC3, SLC8A1, PDE1A, ADRB2, ATP9A, CHRNA5, ARRB2, PRPF18, ST8SIA4, SERPINE2, C1QTNF3, BTG1, RAB5A, GDNF, CACNG6, MAP2K5, SDCCAG8, BMF, AGT

Column: srep19429-s4.xls-tchol-go-Unnamed_47
Caption: Supplementary dataset 3
Genes (151): GRP, CHRNB2, CCR2, TPCN2, IL1B, PDE1A, FGFR2, MYO15A, NPC2, KCNF1, ACAD11, RANGRF, LIPG, PRKAR2B, COL4A3, ZBTB16, KRAS, AK2, EPYC, SGPP1, KCNG3, CHRNA5, CDH19, PPT1, ADAMTS14, CCR7, BMPR1B, ATOH1, SYNJ1, TRIM27, CAV1, TRPC4, ADORA2B, BCL2, CRHR1, ADRB1, NCS1, MMUT, SQSTM1, C3, ADNP, CHAT, NLGN2, CACNB4, GRM2, CPA3, NLGN1, HRAS, ITK, SMO, TNNI3, PTK2B, APP, FARP1, RGS21, FGD3, CLDN18, SLC22A4, GRIA1, KCNH1, B4GALNT1, BMP7, KLK8, SLCO1B3, GRIN2B, PFN2, RALA, TNC, EFNA1, ALDH1A2, RASA1, HACL2, GRM5, NECTIN4, NFIB, PITX1, SEMA4D, CCL2, SPTBN1, IL13, PLCB2, FGD4, TRPV3, STIM1, AKAP6, SMTNL1, HNF4A, APOM, ECM2, SLC12A5, KCNN1, KCNK10, TOP2A, PF4V1, SCYL2, RAP1B, CCN2, NGEF, RAPSN, NXT1, EPHA4, CTNNB1, CCKAR, INPP5D, C1QTNF7, PIGB, APOL2, FABP1, CCL21, NDEL1, RAC3, SESTD1, WNT3A, TGFB1, MFNG, WNT3, POGZ, WEE1, LEF1, RCC1, CREB1, TRPV1, KCNA10, WNT11, COLEC12, PIK3CA, PEX13, SNX21, CACNA1I, CHRM4, TMOD1, MBTPS1, DRD2, LAMB2, IFNG, DNAH6, GRB2, HMGCR, COL2A1, AARS1, TNNT2, DRC4, LAMA1, TYRP1, KCNJ16, OSBP2, WFDC2, EHD1, ARHGAP32, EMILIN1, EPHA1

Column: srep19429-s4.xls-tchol-go-Unnamed_48
Caption: Supplementary dataset 3
Genes (149): ST8SIA3, NPY, LVRN, BEST2, KCND2, RYR2, CNIH3, PRKAR1B, GLP1R, HEXB, CACNA1D, HTR1B, ST6GALNAC6, DRD2, CACHD1, ITSN2, NPAS2, PCDHB14, NGF, DSG2, MNX1, ADAMTS3, SDC1, SLCO2B1, PTK2B, AHI1, RALGAPA2, NR2E1, GAD1, KCNC1, CYFIP1, PDXK, LOX, TPM3, CHRNA3, IGSF5, CACNB3, EPN2, WNT11, CACNA1I, ADORA3, RALA, TTN, CCDC85B, RHOC, NTSR1, SEH1L, MYO15B, B4GALNT1, SYTL2, TRPC3, PPT1, SLC27A1, GPLD1, ARHGEF2, CAMP, FBLN1, CACNB4, EDN1, APOL4, HRG, PECAM1, WNT5A, TMEM37, CDC42BPB, ADGRV1, ADORA1, PREX1, EXOC6, ADCY4, SPAG5, FSTL1, MYO7A, PRKAR2B, RTN4, CRACR2A, COL1A1, MCEE, COL4A3, KCNG3, P2RY1, ATP9A, FLT1, IQCJ-SCHIP1, OXT, ACER1, BAIAP2L1, BDNF, PROM1, ASS1, SCARF1, DLG4, GRIP1, CCDC88A, GRIN2A, NOS1, DTNBP1, CLP1, CX3CR1, FEZF2, FOXP2, ADH5, FGD4, ZNF703, EPHA5, SCN1B, NCOR2, KCNB2, NPTN, RGS14, MAPK3, PRKACB, NSF, SLC7A4, PODXL2, NCS1, CADM1, FSTL3, LAMTOR1, UCHL1, KCNJ2, FARP1, CACNG6, SESTD1, RNF20, DLGAP2, FMNL1, PRKCD, ITGB5, ERC1, MEOX2, PTPRK, TUSC3, EMILIN2, CAPZB, SNCA, CLIP3, ADCY6, DAO, CALD1, TG, EFNA5, PICK1, SCARB1, NEBL, CYP46A1, FBXW7, NLGN1, PJA2
